Paper: PMC9917302
Gene lists read by software from the paper's tables and supplementary files (Rummagene). Names were converted to human gene symbols, whatever the organism studied; row order is not kept.

Column: ijms-24-02535.nxml--Gene
Caption: CYP2C9, 2CYP2C19 genes and the PK, PD, and efficacy of AEDs (Figure 1 and **Table 4**)  SNPs affecting the AED metabolizing enzymesUGT1A9UGT2B7UGT1A4UGT2B7UGT2B15UGT1A4CYP2C9CYP2C19CYP2C19
Genes (5): UGT2B7, UGT1A9, CYP2C19, UGT1A4, CYP2C9
